Paper: PMC5517040 (part 30 of 40)
Gene lists read by software from the paper's tables and supplementary files (Rummagene). Names were converted to human gene symbols, whatever the organism studied; row order is not kept.

Column: pcbi.1005633.s013.xlsx-Table_S11-Unnamed_192
Caption: influenza symptoms, as shown in Fig 3 and S2 Fig. There were 10 sDNBs (**S11 Table**)  sDNB and early-warning signals based on the other threshold.(XLSX)  Click here for additional data file
Genes (9): MX1, PRKAG2, RPL4, PRPF40A, TAP2, RAB33B, COL15A1, CD300C, SPATS2L

Column: pcbi.1005633.s013.xlsx-Table_S11-Unnamed_193
Caption: influenza symptoms, as shown in Fig 3 and S2 Fig. There were 10 sDNBs (**S11 Table**)  sDNB and early-warning signals based on the other threshold.(XLSX)  Click here for additional data file
Genes (9): CAV1, LILRA1, PRPF39, RAB32, MS4A4A, PLSCR1, UBFD1, ZNF654, BLVRA

Column: pcbi.1005633.s013.xlsx-Table_S11-Unnamed_194
Caption: influenza symptoms, as shown in Fig 3 and S2 Fig. There were 10 sDNBs (**S11 Table**)  sDNB and early-warning signals based on the other threshold.(XLSX)  Click here for additional data file
Genes (9): CSTA, DUSP6, DHCR7, ARHGEF10L, SHFL, NFKBIE, IFIH1, MOB1A, PRDM1

Column: pcbi.1005633.s013.xlsx-Table_S11-Unnamed_195
Caption: influenza symptoms, as shown in Fig 3 and S2 Fig. There were 10 sDNBs (**S11 Table**)  sDNB and early-warning signals based on the other threshold.(XLSX)  Click here for additional data file
Genes (9): TOP1, TMEM165, OR2H1, APOL1, GSDMD, KCTD12, MRPS18A, MAN1A1, ACAT1

Column: pcbi.1005633.s013.xlsx-Table_S11-Unnamed_196
Caption: influenza symptoms, as shown in Fig 3 and S2 Fig. There were 10 sDNBs (**S11 Table**)  sDNB and early-warning signals based on the other threshold.(XLSX)  Click here for additional data file
Genes (9): CARMIL1, P2RY14, IL1RN, TANK, LAMTOR2, GHR, MEX3D, PEG10, CASP5

Column: pcbi.1005633.s013.xlsx-Table_S11-Unnamed_197
Caption: influenza symptoms, as shown in Fig 3 and S2 Fig. There were 10 sDNBs (**S11 Table**)  sDNB and early-warning signals based on the other threshold.(XLSX)  Click here for additional data file
Genes (9): RAB33B, IDH2, ZIC3, RPL36AL, RTCB, CASP5, NME1, SPATS2L, OLFML2B

Column: pcbi.1005633.s013.xlsx-Table_S11-Unnamed_198
Caption: influenza symptoms, as shown in Fig 3 and S2 Fig. There were 10 sDNBs (**S11 Table**)  sDNB and early-warning signals based on the other threshold.(XLSX)  Click here for additional data file
Genes (8): WASHC4, CD46, MEOX2, FOLR1, TOR1B, SCARB2, RALB, GLTP

Column: pcbi.1005633.s013.xlsx-Table_S11-Unnamed_199
Caption: influenza symptoms, as shown in Fig 3 and S2 Fig. There were 10 sDNBs (**S11 Table**)  sDNB and early-warning signals based on the other threshold.(XLSX)  Click here for additional data file
Genes (9): MT2A, QKI, CHML, MRPL42, SPAG4, GBP2, CERT1, NOD1, SSNA1

Column: pcbi.1005633.s013.xlsx-Table_S11-Unnamed_200
Caption: influenza symptoms, as shown in Fig 3 and S2 Fig. There were 10 sDNBs (**S11 Table**)  sDNB and early-warning signals based on the other threshold.(XLSX)  Click here for additional data file
Genes (9): IFIT3, SAMD9, ATF2, BLVRA, SORT1, WSB1, TCEAL9, NRG1, TM9SF1

Column: pcbi.1005633.s013.xlsx-Table_S11-Unnamed_201
Caption: influenza symptoms, as shown in Fig 3 and S2 Fig. There were 10 sDNBs (**S11 Table**)  sDNB and early-warning signals based on the other threshold.(XLSX)  Click here for additional data file
Genes (9): MLANA, TLK2, ERGIC2, ERLIN1, ISG20, RP2, ESRP1, SP140, CD86

Column: pcbi.1005633.s013.xlsx-Table_S11-Unnamed_202
Caption: influenza symptoms, as shown in Fig 3 and S2 Fig. There were 10 sDNBs (**S11 Table**)  sDNB and early-warning signals based on the other threshold.(XLSX)  Click here for additional data file
Genes (9): WSB2, NT5C2, APOL1, PHF11, LMAN1, RREB1, TSPAN8, FUT4, XAF1

Column: pcbi.1005633.s013.xlsx-Table_S11-Unnamed_203
Caption: influenza symptoms, as shown in Fig 3 and S2 Fig. There were 10 sDNBs (**S11 Table**)  sDNB and early-warning signals based on the other threshold.(XLSX)  Click here for additional data file
Genes (9): NLK, CDC27, FGF13, PIGK, TAX1BP1, MICU1, CREB5, TRIM21, SNRPD2

Column: pcbi.1005633.s013.xlsx-Table_S11-Unnamed_204
Caption: influenza symptoms, as shown in Fig 3 and S2 Fig. There were 10 sDNBs (**S11 Table**)  sDNB and early-warning signals based on the other threshold.(XLSX)  Click here for additional data file
Genes (9): ANXA1, S100A9, PLAUR, RSAD2, MT1X, STAG2, CSRP2, ERLIN1, ZNF136

Column: pcbi.1005633.s013.xlsx-Table_S11-Unnamed_205
Caption: influenza symptoms, as shown in Fig 3 and S2 Fig. There were 10 sDNBs (**S11 Table**)  sDNB and early-warning signals based on the other threshold.(XLSX)  Click here for additional data file
Genes (9): DUSP3, RPA3, TENT5A, ECI1, PHF11, NSL1, IGFBP1, STX17, PDP1

Column: pcbi.1005633.s013.xlsx-Table_S11-Unnamed_206
Caption: influenza symptoms, as shown in Fig 3 and S2 Fig. There were 10 sDNBs (**S11 Table**)  sDNB and early-warning signals based on the other threshold.(XLSX)  Click here for additional data file
Genes (9): ZNF552, MX2, ISG15, SMARCD3, DTYMK, DAPP1, FKBP15, ZNF442, SHFL

Column: pcbi.1005633.s013.xlsx-Table_S11-Unnamed_207
Caption: influenza symptoms, as shown in Fig 3 and S2 Fig. There were 10 sDNBs (**S11 Table**)  sDNB and early-warning signals based on the other threshold.(XLSX)  Click here for additional data file
Genes (8): IRF7, PPP1R11, APOBEC3G, DUSP5, ZBTB33, TOMM7, HERC5, RYR2

Column: pcbi.1005633.s013.xlsx-Table_S11-Unnamed_208
Caption: influenza symptoms, as shown in Fig 3 and S2 Fig. There were 10 sDNBs (**S11 Table**)  sDNB and early-warning signals based on the other threshold.(XLSX)  Click here for additional data file
Genes (9): NBN, ENSA, RBBP8, DBI, DDX60, RDX, PSMA2, TRIM21, BLVRA

Column: pcbi.1005633.s013.xlsx-Table_S11-Unnamed_209
Caption: influenza symptoms, as shown in Fig 3 and S2 Fig. There were 10 sDNBs (**S11 Table**)  sDNB and early-warning signals based on the other threshold.(XLSX)  Click here for additional data file
Genes (9): ASB4, CNP, NAP1L4, ISG15, VRK2, RSAD2, SIK1, SNRPD2, PRDM1

Column: pcbi.1005633.s013.xlsx-Table_S11-Unnamed_210
Caption: influenza symptoms, as shown in Fig 3 and S2 Fig. There were 10 sDNBs (**S11 Table**)  sDNB and early-warning signals based on the other threshold.(XLSX)  Click here for additional data file
Genes (9): IFI35, ACSS3, NT5C2, MAGT1, RHOBTB3, ZNF672, COMMD8, P2RY2, ILK

Column: pcbi.1005633.s013.xlsx-Table_S11-Unnamed_211
Caption: influenza symptoms, as shown in Fig 3 and S2 Fig. There were 10 sDNBs (**S11 Table**)  sDNB and early-warning signals based on the other threshold.(XLSX)  Click here for additional data file
Genes (9): PLCB1, PARP12, SAMD9, TMEM45A, EFEMP1, TDRD7, DUSP6, TFAM, FAU

Column: pcbi.1005633.s013.xlsx-Table_S11-Unnamed_212
Caption: influenza symptoms, as shown in Fig 3 and S2 Fig. There were 10 sDNBs (**S11 Table**)  sDNB and early-warning signals based on the other threshold.(XLSX)  Click here for additional data file
Genes (9): DST, HRH4, PHACTR2, PBOV1, PRDX2, SERPINB9, SUPT4H1, PRKAG2, PSMB9

Column: pcbi.1005633.s013.xlsx-Table_S11-Unnamed_213
Caption: influenza symptoms, as shown in Fig 3 and S2 Fig. There were 10 sDNBs (**S11 Table**)  sDNB and early-warning signals based on the other threshold.(XLSX)  Click here for additional data file
Genes (9): TMOD2, TNFAIP6, DUSP3, AZGP1, TRAT1, RBBP6, BATF3, EPB41L3, IFI35

Column: pcbi.1005633.s013.xlsx-Table_S11-Unnamed_214
Caption: influenza symptoms, as shown in Fig 3 and S2 Fig. There were 10 sDNBs (**S11 Table**)  sDNB and early-warning signals based on the other threshold.(XLSX)  Click here for additional data file
Genes (9): RBM12B, IL1RN, TRIP13, SCRT1, ARG2, COQ7, SSNA1, CMTR1, APOL1

Column: pcbi.1005633.s013.xlsx-Table_S11-Unnamed_215
Caption: influenza symptoms, as shown in Fig 3 and S2 Fig. There were 10 sDNBs (**S11 Table**)  sDNB and early-warning signals based on the other threshold.(XLSX)  Click here for additional data file
Genes (9): DDX60, MX1, IDH2, SNX2, IFIT3, ANKFY1, MNX1, RIGI, DESI1

Column: pcbi.1005633.s013.xlsx-Table_S11-Unnamed_216
Caption: influenza symptoms, as shown in Fig 3 and S2 Fig. There were 10 sDNBs (**S11 Table**)  sDNB and early-warning signals based on the other threshold.(XLSX)  Click here for additional data file
Genes (9): EPHB2, SAMD9, PCOLCE, TMOD2, CDC40, RNASE2, SCN1A, TAP1, VPS53

Column: pcbi.1005633.s013.xlsx-Table_S11-Unnamed_217
Caption: influenza symptoms, as shown in Fig 3 and S2 Fig. There were 10 sDNBs (**S11 Table**)  sDNB and early-warning signals based on the other threshold.(XLSX)  Click here for additional data file
Genes (9): SLC6A12, BFAR, BYSL, DNAJA2, TOR1A, RALB, AP1S2, HERC5, KIAA0319L

Column: pcbi.1005633.s013.xlsx-Table_S11-Unnamed_218
Caption: influenza symptoms, as shown in Fig 3 and S2 Fig. There were 10 sDNBs (**S11 Table**)  sDNB and early-warning signals based on the other threshold.(XLSX)  Click here for additional data file
Genes (9): RNASE2, PDE4B, H3C3, PHACTR2, KRT19, GADD45GIP1, CDK17, SIGLEC1, TLR1

Column: pcbi.1005633.s013.xlsx-Table_S11-Unnamed_219
Caption: influenza symptoms, as shown in Fig 3 and S2 Fig. There were 10 sDNBs (**S11 Table**)  sDNB and early-warning signals based on the other threshold.(XLSX)  Click here for additional data file
Genes (9): GCH1, SLC27A3, GPD2, AHSP, SECTM1, PHLDA2, ZNF410, PPP1R12A, DSP

Column: pcbi.1005633.s013.xlsx-Table_S11-Unnamed_220
Caption: influenza symptoms, as shown in Fig 3 and S2 Fig. There were 10 sDNBs (**S11 Table**)  sDNB and early-warning signals based on the other threshold.(XLSX)  Click here for additional data file
Genes (9): WSB2, TANK, SKA1, ISG15, HIF1A, SKAP2, STK16, SAMD9, TMEM126B

Column: pcbi.1005633.s013.xlsx-Table_S11-Unnamed_221
Caption: influenza symptoms, as shown in Fig 3 and S2 Fig. There were 10 sDNBs (**S11 Table**)  sDNB and early-warning signals based on the other threshold.(XLSX)  Click here for additional data file
Genes (9): SFRP1, ELAC1, NAGK, UROD, TRIM26, TXNL4B, TMEM255A, EIF1AY, SNRNP40

Column: pcbi.1005633.s013.xlsx-Table_S11-Unnamed_222
Caption: influenza symptoms, as shown in Fig 3 and S2 Fig. There were 10 sDNBs (**S11 Table**)  sDNB and early-warning signals based on the other threshold.(XLSX)  Click here for additional data file
Genes (9): C1QA, TMEM158, PSMB8, SRGAP2, MRPL17, PDZRN3, RTN4, SPATS2L, LY96

Column: pcbi.1005633.s013.xlsx-Table_S11-Unnamed_223
Caption: influenza symptoms, as shown in Fig 3 and S2 Fig. There were 10 sDNBs (**S11 Table**)  sDNB and early-warning signals based on the other threshold.(XLSX)  Click here for additional data file
Genes (9): GM2A, HERC6, ATP5MG, GRK3, MFAP2, KIF1C, TCF4, BFAR, MT1G

Column: pcbi.1005633.s013.xlsx-Table_S11-Unnamed_224
Caption: influenza symptoms, as shown in Fig 3 and S2 Fig. There were 10 sDNBs (**S11 Table**)  sDNB and early-warning signals based on the other threshold.(XLSX)  Click here for additional data file
Genes (9): NLK, ERBB3, TBC1D8, DVL1, SOD2, GORASP1, BCL2A1, SERPING1, QPRT

Column: pcbi.1005633.s013.xlsx-Table_S11-Unnamed_225
Caption: influenza symptoms, as shown in Fig 3 and S2 Fig. There were 10 sDNBs (**S11 Table**)  sDNB and early-warning signals based on the other threshold.(XLSX)  Click here for additional data file
Genes (8): ENTPD1, NRN1, CMTR1, ANXA3, IDH2, PFDN6, SCG5, MT2A

Column: pcbi.1005633.s013.xlsx-Table_S11-Unnamed_226
Caption: influenza symptoms, as shown in Fig 3 and S2 Fig. There were 10 sDNBs (**S11 Table**)  sDNB and early-warning signals based on the other threshold.(XLSX)  Click here for additional data file
Genes (9): CENPA, COX7C, UBE2W, CDK18, MT2A, KLRB1, MT1F, MARK3, TLR7

Column: pcbi.1005633.s013.xlsx-Table_S11-Unnamed_227
Caption: influenza symptoms, as shown in Fig 3 and S2 Fig. There were 10 sDNBs (**S11 Table**)  sDNB and early-warning signals based on the other threshold.(XLSX)  Click here for additional data file
Genes (9): TNFAIP6, RANBP1, EIF4G3, SHFL, SCNM1, NMI, ASCL2, PLAUR, NME5

Column: pcbi.1005633.s013.xlsx-Table_S11-Unnamed_228
Caption: influenza symptoms, as shown in Fig 3 and S2 Fig. There were 10 sDNBs (**S11 Table**)  sDNB and early-warning signals based on the other threshold.(XLSX)  Click here for additional data file
Genes (9): DUSP3, H3C3, OASL, CDK17, IRF2, HLA-DRA, CNDP2, TRIM22, FSCN1

Column: pcbi.1005633.s013.xlsx-Table_S11-Unnamed_229
Caption: influenza symptoms, as shown in Fig 3 and S2 Fig. There were 10 sDNBs (**S11 Table**)  sDNB and early-warning signals based on the other threshold.(XLSX)  Click here for additional data file
Genes (9): ENAH, CD200, CACNA1A, MOB4, NBN, GSTK1, SMCO4, FCGR3B, ENTPD1

Column: pcbi.1005633.s013.xlsx-Table_S11-Unnamed_230
Caption: influenza symptoms, as shown in Fig 3 and S2 Fig. There were 10 sDNBs (**S11 Table**)  sDNB and early-warning signals based on the other threshold.(XLSX)  Click here for additional data file
Genes (9): ADGRA2, STX7, ALDH1A2, CUL1, IFT38, CCR2, CHCHD2, FGL2, DCAF10

Column: pcbi.1005633.s013.xlsx-Table_S11-Unnamed_231
Caption: influenza symptoms, as shown in Fig 3 and S2 Fig. There were 10 sDNBs (**S11 Table**)  sDNB and early-warning signals based on the other threshold.(XLSX)  Click here for additional data file
Genes (9): CD2AP, CYBC1, FCF1, UBA7, L2HGDH, TMEM47, PSMB9, TLR8, MSRB1

Column: pcbi.1005633.s013.xlsx-Table_S11-Unnamed_232
Caption: influenza symptoms, as shown in Fig 3 and S2 Fig. There were 10 sDNBs (**S11 Table**)  sDNB and early-warning signals based on the other threshold.(XLSX)  Click here for additional data file
Genes (9): CARD9, CLEC2D, GRIN2D, SERPINA5, ZNF430, IFIT5, IL1B, FOLR2, PLAAT4

Column: pcbi.1005633.s013.xlsx-Table_S11-Unnamed_233
Caption: influenza symptoms, as shown in Fig 3 and S2 Fig. There were 10 sDNBs (**S11 Table**)  sDNB and early-warning signals based on the other threshold.(XLSX)  Click here for additional data file
Genes (9): PRC1, KDELR2, FCGR2B, FYB1, ENPP2, CD48, CD55, CCR2, ZNF22

Column: pcbi.1005633.s013.xlsx-Table_S11-Unnamed_234
Caption: influenza symptoms, as shown in Fig 3 and S2 Fig. There were 10 sDNBs (**S11 Table**)  sDNB and early-warning signals based on the other threshold.(XLSX)  Click here for additional data file
Genes (9): LIMK2, ETV6, BST2, CDK5R1, TDRD7, RIPK1, VRK2, IGFBP3, PARP12

Column: pcbi.1005633.s013.xlsx-Table_S11-Unnamed_235
Caption: influenza symptoms, as shown in Fig 3 and S2 Fig. There were 10 sDNBs (**S11 Table**)  sDNB and early-warning signals based on the other threshold.(XLSX)  Click here for additional data file
Genes (9): ACOT9, HERC5, MYL2, MAFB, MILR1, SCARB2, SOX4, RAB33B, CDK5

Column: pcbi.1005633.s013.xlsx-Table_S11-Unnamed_236
Caption: influenza symptoms, as shown in Fig 3 and S2 Fig. There were 10 sDNBs (**S11 Table**)  sDNB and early-warning signals based on the other threshold.(XLSX)  Click here for additional data file
Genes (9): TXN, AP1S1, FST, GPR52, NMI, RIPK1, APOBEC3B, HS3ST1, TMEM123

Column: pcbi.1005633.s013.xlsx-Table_S11-Unnamed_237
Caption: influenza symptoms, as shown in Fig 3 and S2 Fig. There were 10 sDNBs (**S11 Table**)  sDNB and early-warning signals based on the other threshold.(XLSX)  Click here for additional data file
Genes (9): CNDP2, SLC37A1, NIP7, OASL, LY96, EGLN1, CHMP5, SELENOP, SECTM1

Column: pcbi.1005633.s013.xlsx-Table_S11-Unnamed_238
Caption: influenza symptoms, as shown in Fig 3 and S2 Fig. There were 10 sDNBs (**S11 Table**)  sDNB and early-warning signals based on the other threshold.(XLSX)  Click here for additional data file
Genes (9): HBE1, RPL24, SMUG1, BMP2, SLC7A7, MAGEA11, MAP3K7CL, RIF1, GASK1B

Column: pcbi.1005633.s013.xlsx-Table_S11-Unnamed_239
Caption: influenza symptoms, as shown in Fig 3 and S2 Fig. There were 10 sDNBs (**S11 Table**)  sDNB and early-warning signals based on the other threshold.(XLSX)  Click here for additional data file
Genes (9): UPP1, NLRP3, ZEB2, EDEM2, ADAM10, HNRNPH2, OAS2, CISH, TPX2

Column: pcbi.1005633.s013.xlsx-Table_S11-Unnamed_240
Caption: influenza symptoms, as shown in Fig 3 and S2 Fig. There were 10 sDNBs (**S11 Table**)  sDNB and early-warning signals based on the other threshold.(XLSX)  Click here for additional data file
Genes (9): IFIT1, ARSB, CHRM4, TMEM50B, AIM2, ADAP2, GDF3, DNASE1, DNAJA1

Column: pcbi.1005633.s013.xlsx-Table_S11-Unnamed_241
Caption: influenza symptoms, as shown in Fig 3 and S2 Fig. There were 10 sDNBs (**S11 Table**)  sDNB and early-warning signals based on the other threshold.(XLSX)  Click here for additional data file
Genes (9): TRIM23, CHST12, SATB2, MAD2L1BP, RMND1, TASL, ZKSCAN1, DLG2, HEG1

Column: pcbi.1005633.s013.xlsx-Table_S11-Unnamed_242
Caption: influenza symptoms, as shown in Fig 3 and S2 Fig. There were 10 sDNBs (**S11 Table**)  sDNB and early-warning signals based on the other threshold.(XLSX)  Click here for additional data file
Genes (9): MTHFD2L, CGA, APOL3, ANOS1, CBR1, FAS, GPC4, SNTB1, MAP2

Column: pcbi.1005633.s013.xlsx-Table_S11-Unnamed_243
Caption: influenza symptoms, as shown in Fig 3 and S2 Fig. There were 10 sDNBs (**S11 Table**)  sDNB and early-warning signals based on the other threshold.(XLSX)  Click here for additional data file
Genes (9): AKIP1, TOR3A, SLC1A4, SLC6A5, AKAP11, CTSS, FABP1, IFI44L, KIAA0319L

Column: pcbi.1005633.s013.xlsx-Table_S11-Unnamed_244
Caption: influenza symptoms, as shown in Fig 3 and S2 Fig. There were 10 sDNBs (**S11 Table**)  sDNB and early-warning signals based on the other threshold.(XLSX)  Click here for additional data file
Genes (8): ATF5, ZWILCH, VNN2, MS4A4A, QKI, CNIH4, DUSP6, PRORP

Column: pcbi.1005633.s013.xlsx-Table_S11-Unnamed_245
Caption: influenza symptoms, as shown in Fig 3 and S2 Fig. There were 10 sDNBs (**S11 Table**)  sDNB and early-warning signals based on the other threshold.(XLSX)  Click here for additional data file
Genes (9): S100A9, BBS7, SRGAP2, PSMA6, PLA2G7, HOXD1, PRSS3, PSMA2, IGF2BP3

Column: pcbi.1005633.s013.xlsx-Table_S11-Unnamed_246
Caption: influenza symptoms, as shown in Fig 3 and S2 Fig. There were 10 sDNBs (**S11 Table**)  sDNB and early-warning signals based on the other threshold.(XLSX)  Click here for additional data file
Genes (9): LGALS3BP, WARS1, JCHAIN, DAPP1, YIF1A, IFIT2, TMED9, STC2, POLR2K

Column: pcbi.1005633.s013.xlsx-Table_S11-Unnamed_247
Caption: influenza symptoms, as shown in Fig 3 and S2 Fig. There were 10 sDNBs (**S11 Table**)  sDNB and early-warning signals based on the other threshold.(XLSX)  Click here for additional data file
Genes (9): SAMD9, ZNF345, NUDT15, CEBPA, CALCOCO2, CCR1, SLA, MTHFD2, RTL10

Column: pcbi.1005633.s013.xlsx-Table_S11-Unnamed_248
Caption: influenza symptoms, as shown in Fig 3 and S2 Fig. There were 10 sDNBs (**S11 Table**)  sDNB and early-warning signals based on the other threshold.(XLSX)  Click here for additional data file
Genes (8): CHIC2, NDUFB2, RAB8B, PHACTR2, MX1, SP110, TPRKB, TOR1B

Column: pcbi.1005633.s013.xlsx-Table_S11-Unnamed_249
Caption: influenza symptoms, as shown in Fig 3 and S2 Fig. There were 10 sDNBs (**S11 Table**)  sDNB and early-warning signals based on the other threshold.(XLSX)  Click here for additional data file
Genes (9): C9orf78, FRK, SNX13, RIF1, IFI6, OAS2, ZFY, SMG1, AGT

Column: pcbi.1005633.s013.xlsx-Table_S11-Unnamed_250
Caption: influenza symptoms, as shown in Fig 3 and S2 Fig. There were 10 sDNBs (**S11 Table**)  sDNB and early-warning signals based on the other threshold.(XLSX)  Click here for additional data file
Genes (9): IFI6, DSC1, FEM1C, RUBCN, TCN2, RELN, NAGA, TPT1, ZNF200

Column: pcbi.1005633.s013.xlsx-Table_S11-Unnamed_251
Caption: influenza symptoms, as shown in Fig 3 and S2 Fig. There were 10 sDNBs (**S11 Table**)  sDNB and early-warning signals based on the other threshold.(XLSX)  Click here for additional data file
Genes (9): KANSL1L, NLRP3, KCTD5, NUSAP1, ISG15, IGFLR1, P2RY14, EPHB2, CAT

Column: pcbi.1005633.s013.xlsx-Table_S11-Unnamed_252
Caption: influenza symptoms, as shown in Fig 3 and S2 Fig. There were 10 sDNBs (**S11 Table**)  sDNB and early-warning signals based on the other threshold.(XLSX)  Click here for additional data file
Genes (9): PLAUR, RAB32, HTATIP2, GCH1, NECAP1, AIM2, HERC5, NRN1, SEMG2

Column: pcbi.1005633.s013.xlsx-Table_S11-Unnamed_253
Caption: influenza symptoms, as shown in Fig 3 and S2 Fig. There were 10 sDNBs (**S11 Table**)  sDNB and early-warning signals based on the other threshold.(XLSX)  Click here for additional data file
Genes (9): NUDT3, SNX2, ATP1B1, ATP1B3, TRIM38, NDUFA5, FYB1, IRF2, TRIM22

Column: pcbi.1005633.s013.xlsx-Table_S11-Unnamed_254
Caption: influenza symptoms, as shown in Fig 3 and S2 Fig. There were 10 sDNBs (**S11 Table**)  sDNB and early-warning signals based on the other threshold.(XLSX)  Click here for additional data file
Genes (9): DRAP1, DNASE1, COXFA4, ETV6, RAB8B, PRPF39, TNNT1, PIN1, TLR7

Column: pcbi.1005633.s013.xlsx-Table_S11-Unnamed_255
Caption: influenza symptoms, as shown in Fig 3 and S2 Fig. There were 10 sDNBs (**S11 Table**)  sDNB and early-warning signals based on the other threshold.(XLSX)  Click here for additional data file
Genes (9): GDI2, MSRB1, KRT18, LGALS3BP, RP2, ICAM1, SCD, APOBEC3A, NDUFAF7

Column: pcbi.1005633.s013.xlsx-Table_S11-Unnamed_256
Caption: influenza symptoms, as shown in Fig 3 and S2 Fig. There were 10 sDNBs (**S11 Table**)  sDNB and early-warning signals based on the other threshold.(XLSX)  Click here for additional data file
Genes (9): PLK2, KCTD14, RHBDF2, TMEM156, SAMHD1, CCDC9, TRIM21, SEPHS2, IL15

Column: pcbi.1005633.s013.xlsx-Table_S11-Unnamed_257
Caption: influenza symptoms, as shown in Fig 3 and S2 Fig. There were 10 sDNBs (**S11 Table**)  sDNB and early-warning signals based on the other threshold.(XLSX)  Click here for additional data file
Genes (9): MYOF, MAT2B, LRRC15, ISG20, IFITM3, TUSC2, IFT56, USP25, GCNT1

Column: pcbi.1005633.s013.xlsx-Table_S11-Unnamed_258
Caption: influenza symptoms, as shown in Fig 3 and S2 Fig. There were 10 sDNBs (**S11 Table**)  sDNB and early-warning signals based on the other threshold.(XLSX)  Click here for additional data file
Genes (9): SNF8, TNFAIP6, AHCY, IFI6, CLDND1, TFRC, TFG, LAP3, PSMB8

Column: pcbi.1005633.s013.xlsx-Table_S11-Unnamed_259
Caption: influenza symptoms, as shown in Fig 3 and S2 Fig. There were 10 sDNBs (**S11 Table**)  sDNB and early-warning signals based on the other threshold.(XLSX)  Click here for additional data file
Genes (9): RAD51B, CHTOP, H3-4, SPATS2L, SERPIND1, LMO4, SP100, LMO2, PPP2R3C

Column: pcbi.1005633.s013.xlsx-Table_S11-Unnamed_260
Caption: influenza symptoms, as shown in Fig 3 and S2 Fig. There were 10 sDNBs (**S11 Table**)  sDNB and early-warning signals based on the other threshold.(XLSX)  Click here for additional data file
Genes (9): PARP12, CHD1, BAK1, SLC37A1, S100A12, NOS1AP, TFPI, POLE3, YPEL5

Column: pcbi.1005633.s013.xlsx-Table_S11-Unnamed_261
Caption: influenza symptoms, as shown in Fig 3 and S2 Fig. There were 10 sDNBs (**S11 Table**)  sDNB and early-warning signals based on the other threshold.(XLSX)  Click here for additional data file
Genes (9): SAT1, HERC6, RASGRP3, CCL7, RBX1, TNFRSF14, RRM1, CPEB3, RBM3

Column: pcbi.1005633.s013.xlsx-Table_S11-Unnamed_262
Caption: influenza symptoms, as shown in Fig 3 and S2 Fig. There were 10 sDNBs (**S11 Table**)  sDNB and early-warning signals based on the other threshold.(XLSX)  Click here for additional data file
Genes (9): GPD2, MX2, SERPING1, CCT2, UQCR10, JAK2, TGS1, USP25, MILR1

Column: pcbi.1005633.s013.xlsx-Table_S11-Unnamed_263
Caption: influenza symptoms, as shown in Fig 3 and S2 Fig. There were 10 sDNBs (**S11 Table**)  sDNB and early-warning signals based on the other threshold.(XLSX)  Click here for additional data file
Genes (9): THBS2, CYBB, H2AC13, FAM174C, H3-4, SDHC, PDE4B, DDX60, PIM2

Column: pcbi.1005633.s013.xlsx-Table_S11-Unnamed_264
Caption: influenza symptoms, as shown in Fig 3 and S2 Fig. There were 10 sDNBs (**S11 Table**)  sDNB and early-warning signals based on the other threshold.(XLSX)  Click here for additional data file
Genes (9): NMI, SASH1, DNAJC7, GNA11, KIF1C, PGK1, PMAIP1, GCLC, LMO2

Column: pcbi.1005633.s013.xlsx-Table_S11-Unnamed_265
Caption: influenza symptoms, as shown in Fig 3 and S2 Fig. There were 10 sDNBs (**S11 Table**)  sDNB and early-warning signals based on the other threshold.(XLSX)  Click here for additional data file
Genes (9): HNRNPH2, PSEN1, HNRNPC, TCF7L1, DHRS2, HNRNPH1, GBP2, NMD3, IFIT5

Column: pcbi.1005633.s013.xlsx-Table_S11-Unnamed_266
Caption: influenza symptoms, as shown in Fig 3 and S2 Fig. There were 10 sDNBs (**S11 Table**)  sDNB and early-warning signals based on the other threshold.(XLSX)  Click here for additional data file
Genes (9): TASL, ATP6V1G1, IFIT5, NFIL3, FZD2, AIM2, FARP1, FXYD6, RB1

Column: pcbi.1005633.s013.xlsx-Table_S11-Unnamed_267
Caption: influenza symptoms, as shown in Fig 3 and S2 Fig. There were 10 sDNBs (**S11 Table**)  sDNB and early-warning signals based on the other threshold.(XLSX)  Click here for additional data file
Genes (9): CCR2, FEN1, DNASE1L1, CRK, USO1, APOBEC3G, EPHB1, GYG1, RASA2

Column: pcbi.1005633.s013.xlsx-Table_S11-Unnamed_268
Caption: influenza symptoms, as shown in Fig 3 and S2 Fig. There were 10 sDNBs (**S11 Table**)  sDNB and early-warning signals based on the other threshold.(XLSX)  Click here for additional data file
Genes (9): EPPIN, UQCRB, OAS3, STX16, MYO1B, CISH, ISG15, IL15RA, LILRA5

Column: pcbi.1005633.s013.xlsx-Table_S11-Unnamed_269
Caption: influenza symptoms, as shown in Fig 3 and S2 Fig. There were 10 sDNBs (**S11 Table**)  sDNB and early-warning signals based on the other threshold.(XLSX)  Click here for additional data file
Genes (9): ERO1A, PLSCR2, ZFP30, CDH13, MAGT1, GSTK1, NXT2, PDE4B, FAR2

Column: pcbi.1005633.s013.xlsx-Table_S11-Unnamed_270
Caption: influenza symptoms, as shown in Fig 3 and S2 Fig. There were 10 sDNBs (**S11 Table**)  sDNB and early-warning signals based on the other threshold.(XLSX)  Click here for additional data file
Genes (9): EFNA2, NDUFB7, VCPIP1, PSMF1, PARP12, GRB2, TLCD3A, ZNF91, DHRS12

Column: pcbi.1005633.s013.xlsx-Table_S11-Unnamed_271
Caption: influenza symptoms, as shown in Fig 3 and S2 Fig. There were 10 sDNBs (**S11 Table**)  sDNB and early-warning signals based on the other threshold.(XLSX)  Click here for additional data file
Genes (9): CD164, RCAN1, BAZ1A, LRP4, OAS1, TRIM22, ATF3, CD69, UBE2L6

Column: pcbi.1005633.s013.xlsx-Table_S11-Unnamed_272
Caption: influenza symptoms, as shown in Fig 3 and S2 Fig. There were 10 sDNBs (**S11 Table**)  sDNB and early-warning signals based on the other threshold.(XLSX)  Click here for additional data file
Genes (9): KCTD12, CCK, QPCT, ZC3HAV1, TOR1B, LST1, PNP, CAP2, FBXW2

Column: pcbi.1005633.s013.xlsx-Table_S11-Unnamed_273
Caption: influenza symptoms, as shown in Fig 3 and S2 Fig. There were 10 sDNBs (**S11 Table**)  sDNB and early-warning signals based on the other threshold.(XLSX)  Click here for additional data file
Genes (9): CERT1, RIGI, HMOX1, TRIM38, MYOF, AJAP1, TNFRSF11A, PKD2L2, CLTB

Column: pcbi.1005633.s013.xlsx-Table_S11-Unnamed_274
Caption: influenza symptoms, as shown in Fig 3 and S2 Fig. There were 10 sDNBs (**S11 Table**)  sDNB and early-warning signals based on the other threshold.(XLSX)  Click here for additional data file
Genes (9): SOBP, BOLA1, PFKFB3, HAX1, UPP1, NUP214, HMMR, SGK3, NTRK1

Column: pcbi.1005633.s013.xlsx-Table_S11-Unnamed_275
Caption: influenza symptoms, as shown in Fig 3 and S2 Fig. There were 10 sDNBs (**S11 Table**)  sDNB and early-warning signals based on the other threshold.(XLSX)  Click here for additional data file
Genes (9): RFC2, RBCK1, C3AR1, KLHDC10, LMO2, RAP1GAP, PLSCR1, MYL6B, LGALS3BP

Column: pcbi.1005633.s013.xlsx-Table_S11-Unnamed_276
Caption: influenza symptoms, as shown in Fig 3 and S2 Fig. There were 10 sDNBs (**S11 Table**)  sDNB and early-warning signals based on the other threshold.(XLSX)  Click here for additional data file
Genes (9): RMC1, CHRNB1, CIAO2B, RIPK2, SC5D, SCN3A, SERPINA3, MS4A4A, PLAC8

Column: pcbi.1005633.s013.xlsx-Table_S11-Unnamed_277
Caption: influenza symptoms, as shown in Fig 3 and S2 Fig. There were 10 sDNBs (**S11 Table**)  sDNB and early-warning signals based on the other threshold.(XLSX)  Click here for additional data file
Genes (9): UBE2W, SZRD1, MILR1, NLRP3, KPTN, KIF23, PRDM1, PPP1R3D, YWHAZ

Column: pcbi.1005633.s013.xlsx-Table_S11-Unnamed_278
Caption: influenza symptoms, as shown in Fig 3 and S2 Fig. There were 10 sDNBs (**S11 Table**)  sDNB and early-warning signals based on the other threshold.(XLSX)  Click here for additional data file
Genes (9): SERPINB10, MAD2L1, TRIM14, AIM2, FLVCR2, UBFD1, PARP12, LAMTOR3, H2BC21

Column: pcbi.1005633.s013.xlsx-Table_S11-Unnamed_279
Caption: influenza symptoms, as shown in Fig 3 and S2 Fig. There were 10 sDNBs (**S11 Table**)  sDNB and early-warning signals based on the other threshold.(XLSX)  Click here for additional data file
Genes (9): ARC, PSMB8, PIEZO2, SP100, KCND1, TK2, TNR, IRF7, GADD45GIP1
